Paper: PMC9704418
Source: Rummagene, which extracts columns of genes from supplementary tables. Genes are given as human symbols even where the study used another organism, and not in the table's order.

Column: fendo-13-1053103.nxml--Gene_name
Caption: potential targets of 450 compounds of SJZD were predicted by the BATMAN-TCM platform ( **Table 2**)  Target prediction of IBS-D based on SJZDHTR3AHTR4HTR6CRHR1HTR3B
Genes (5): CRHR1, HTR3A, HTR3B, HTR4, HTR6
